Paper: PMC8858657
Source: Rummagene, which extracts columns of genes from supplementary tables. Genes are given as human symbols even where the study used another organism, and not in the table's order.

Column: 13073_2022_1025_MOESM3_ESM.xlsx-Table_S7-Unnamed_7
Caption: packages. Probes from each validation dataset were converted into Ensembl IDs using g:Profiler version e99_eg46_p14_f92918**3**  Additional file 3: Table S7. Gene List of Evaluated Signatures
Genes (7): CTSB GPAA1 HK3 IFI27 JUP LAX1 TNIP1

Column: 13073_2022_1025_MOESM3_ESM.xlsx-Table_S7-Unnamed_8
Caption: packages. Probes from each validation dataset were converted into Ensembl IDs using g:Profiler version e99_eg46_p14_f92918**3**  Additional file 3: Table S7. Gene List of Evaluated Signatures
Genes (8): ADGRE5 CEACAM4 IL16 ISG15 LAMP1 OASL PLA2G7 PLAC8

Column: 13073_2022_1025_MOESM3_ESM.xlsx-Table_S7-Unnamed_9
Caption: packages. Probes from each validation dataset were converted into Ensembl IDs using g:Profiler version e99_eg46_p14_f92918**3**  Additional file 3: Table S7. Gene List of Evaluated Signatures
Genes (10): DNMT1 EPSTI1 GYG1 HK3 IFI27 IFI44 ISG15 MMP9 MX1 PRF1

Column: 13073_2022_1025_MOESM3_ESM.xlsx-Table_S7-Unnamed_10
Caption: packages. Probes from each validation dataset were converted into Ensembl IDs using g:Profiler version e99_eg46_p14_f92918**3**  Additional file 3: Table S7. Gene List of Evaluated Signatures
Genes (10): ADGRE5 DIAPH2 FGL2 GBP2 GIMAP4 IL16 IL7R ISG15 OASL TLR5

Column: 13073_2022_1025_MOESM3_ESM.xlsx-Table_S7-Unnamed_11
Caption: packages. Probes from each validation dataset were converted into Ensembl IDs using g:Profiler version e99_eg46_p14_f92918**3**  Additional file 3: Table S7. Gene List of Evaluated Signatures
Genes (10): BTN3A3 IFI27 IFI44 IFIT2 IFIT3 OAS2 OASL PARP9 RNF213 RSAD2

Column: 13073_2022_1025_MOESM3_ESM.xlsx-Table_S7-Unnamed_12
Caption: packages. Probes from each validation dataset were converted into Ensembl IDs using g:Profiler version e99_eg46_p14_f92918**3**  Additional file 3: Table S7. Gene List of Evaluated Signatures
Genes (11): ACOX3 CTSG FADS2 ICAM1 IGFBP2 IGFBP6 ITGAL ITGB2 MMP2 PECAM1 PLA2G4A

Column: 13073_2022_1025_MOESM3_ESM.xlsx-Table_S7-Unnamed_13
Caption: packages. Probes from each validation dataset were converted into Ensembl IDs using g:Profiler version e99_eg46_p14_f92918**3**  Additional file 3: Table S7. Gene List of Evaluated Signatures
Genes (11): CD38 HERC5 HERC6 IFI6 IFIH1 LGALS3BP LY6E MX1 PARP12 RTP4 ZBP1

Column: 13073_2022_1025_MOESM3_ESM.xlsx-Table_S7-Unnamed_14
Caption: packages. Probes from each validation dataset were converted into Ensembl IDs using g:Profiler version e99_eg46_p14_f92918**3**  Additional file 3: Table S7. Gene List of Evaluated Signatures
Genes (18): ADRA2A ATP5MC1 BATF3 CIMAP3 COX20 EPSTI1 HEPACAM2 HSPA14 IFI44L IFI6 PFKFB4 PLD4 RSAD2 SERPING1 SERTAD2 SLC16A8 TCN1 TMEM229A

Column: 13073_2022_1025_MOESM3_ESM.xlsx-Table_S7-Unnamed_15
Caption: packages. Probes from each validation dataset were converted into Ensembl IDs using g:Profiler version e99_eg46_p14_f92918**3**  Additional file 3: Table S7. Gene List of Evaluated Signatures
Genes (19): ANXA3 ARG1 EPSTI1 FCGR1A HERC5 HP IFI27 IFI44 IFI44L IFIT3 IFITM3 IL18R1 ISG15 LCN2 LY6E MMP9 RSAD2 S100A12 TLR5

Column: 13073_2022_1025_MOESM3_ESM.xlsx-Table_S7-Unnamed_16
Caption: packages. Probes from each validation dataset were converted into Ensembl IDs using g:Profiler version e99_eg46_p14_f92918**3**  Additional file 3: Table S7. Gene List of Evaluated Signatures
Genes (23): ATF3 CCL2 GBP1 IFI27 IFI44 IFI6 IFIT1 IFIT2 IFIT3 IFIT5 ISG15 LAMP3 LY6E OAS3 OASL RIGI RSAD2 RTP4 SEPTIN4 SERPING1 SIGLEC1 TNFAIP6 XAF1

Column: 13073_2022_1025_MOESM3_ESM.xlsx-Table_S7-Unnamed_17
Caption: packages. Probes from each validation dataset were converted into Ensembl IDs using g:Profiler version e99_eg46_p14_f92918**3**  Additional file 3: Table S7. Gene List of Evaluated Signatures
Genes (25): ATF3 HERC5 IFI27 IFI44 IFI44L IFI6 IFIT1 IFIT2 IFIT3 ISG15 LAMP3 LY6E MX1 OAS1 OAS2 OAS3 OASL RIGI RSAD2 RTP4 SEPTIN4 SERPING1 SIGLEC1 TNFAIP6 XAF1

Column: 13073_2022_1025_MOESM3_ESM.xlsx-Table_S7-Unnamed_18
Caption: packages. Probes from each validation dataset were converted into Ensembl IDs using g:Profiler version e99_eg46_p14_f92918**3**  Additional file 3: Table S7. Gene List of Evaluated Signatures
Genes (29): ADK AUNIP BTG3 CBL FEN1 FUT8 GINS2 GINS3 IFI27 KCTD14 MCM10 MCM4 MCM6 OIP5 PCNA PDE9A RAD54L RFC5 SLC2A5 SQLE STMN1 TIMELESS TYMS UAP1 UBE2T UHRF1 UQCC2 WEE1 WFDC2

Column: 13073_2022_1025_MOESM3_ESM.xlsx-Table_S7-Unnamed_19
Caption: packages. Probes from each validation dataset were converted into Ensembl IDs using g:Profiler version e99_eg46_p14_f92918**3**  Additional file 3: Table S7. Gene List of Evaluated Signatures
Genes (29): ATOSA BATF C3AR1 CD163 CEACAM1 CIT CTSB DEFA4 GNA15 GPAA1 HIF1A HK3 HLA-DPB1 IFI27 IFTAP JUP KCNJ2 LAX1 LY86 MTCH1 NMRK1 PER1 RGS1 RPGRIP1 SELENOP TGFBI TNIP1 TST ZDHHC19

Column: 13073_2022_1025_MOESM3_ESM.xlsx-Table_S7-Unnamed_20
Caption: packages. Probes from each validation dataset were converted into Ensembl IDs using g:Profiler version e99_eg46_p14_f92918**3**  Additional file 3: Table S7. Gene List of Evaluated Signatures
Genes (31): APOBEC3C BST2 CD44 DDX60 EEF1G EIF3D EIF3F EIF4B GPATCH11 HADHA IFI27 IFI35 IFI44 IFI44L ISG15 LY6E MLEC OAS1 PCBP2 PFDN5 PHACTR2 QARS1 RPL31 RPL4 RSAD2 SON SPATS2L TRIM14 USP18 XAF1 ZBP1

Column: 13073_2022_1025_MOESM3_ESM.xlsx-Table_S7-Unnamed_21
Caption: packages. Probes from each validation dataset were converted into Ensembl IDs using g:Profiler version e99_eg46_p14_f92918**3**  Additional file 3: Table S7. Gene List of Evaluated Signatures
Genes (33): ACTR2 AGER ARAP3 EP300 F13A1 GNG11 HERC5 IFI27 IFI6 IFIT1 IFNGR1 IFNGR2 ISG15 ITGA2B ITGAM ITGAX ITGB3 ITGB5 MAP2K4 MT2A MYL9 OAS1 OAS2 OAS3 OASL OSBPL8 OTOF PROS1 RSAD2 SORL1 SPATS2L VHL ZYX

Column: 13073_2022_1025_MOESM3_ESM.xlsx-Table_S7-Unnamed_22
Caption: packages. Probes from each validation dataset were converted into Ensembl IDs using g:Profiler version e99_eg46_p14_f92918**3**  Additional file 3: Table S7. Gene List of Evaluated Signatures
Genes (33): ADGRE1 EBI3 EIF1AY EIF2AK2 EPSTI1 FAM89A FBXO7 FCER1A GYPA GYPB GYPE HBD HBM HBZ IFI27 IFI44L IFI6 IFIT1 IFIT2 IFIT3 KCNMA1 MAP3K7CL MERTK OAS1 OTOF PI3 PTPN20 RSAD2 S100P SERPING1 SLPI TMEM119 UPB1

Column: 13073_2022_1025_MOESM3_ESM.xlsx-Table_S7-Unnamed_23
Caption: packages. Probes from each validation dataset were converted into Ensembl IDs using g:Profiler version e99_eg46_p14_f92918**3**  Additional file 3: Table S7. Gene List of Evaluated Signatures
Genes (48): ADAR ATF3 CCL2 CTSL CUZD1 ENOSF1 GAPDH GBP1 GM2A HERC5 HLA-DOB IFI27 IFI44 IFI44L IFI6 IFIT1 IFIT2 IFIT3 IFIT5 IL16 ISG15 LAMP3 LILRB1 LILRB2 LY6E MX1 NDUFA10 NLRP3 NOD2 OAS1 OAS2 OAS3 OASL PPIA PRSS21 RIGI RPL30 RSAD2 RTP4 RUBCNL SEPTIN4 SERPING1 SIGLEC1 SOCS1 SOCS2 SOCS5 TNFAIP6 XAF1

Column: 13073_2022_1025_MOESM3_ESM.xlsx-Table_S7-Unnamed_24
Caption: packages. Probes from each validation dataset were converted into Ensembl IDs using g:Profiler version e99_eg46_p14_f92918**3**  Additional file 3: Table S7. Gene List of Evaluated Signatures
Genes (56): ADGRE1 ADGRG3 ALPL ATP9A BATF CD82 CETP DDIAS GAS7 HERC5 HERC6 HES4 HSH2D IER3 IFI44L IFIT1 IFIT5 IMPA2 ISG15 ITGAM JUP KREMEN1 LGALS3BP LIN7A LTA4H LY6E MCEMP1 MGAM MMP9 MSRA MX1 NSUN7 OAS1 OAS2 OASL OPLAH OTOF PECR PGLYRP1 PHTF1 PLBD1 PLPPR2 PPM1K QPCT QSOX1 RAB32 RHOU ROPN1L SHFL SLC9D1 SP140 TBC1D14 TCF4 TMEM123 TSPO VNN2

Column: 13073_2022_1025_MOESM3_ESM.xlsx-Table_S7-Unnamed_25
Caption: packages. Probes from each validation dataset were converted into Ensembl IDs using g:Profiler version e99_eg46_p14_f92918**3**  Additional file 3: Table S7. Gene List of Evaluated Signatures
Genes (95): ADGRE3 APLP2 ARHGAP12 ARPC3 BTF3 CADM1 CAMK1 CBX7 CCR1 CD160 CD40 CD44 CDKN1A CEACAM8 CHI3L1 CLC CPNE1 CTBP1 CYP27A1 CYP2A6 DAPK2 DDX3Y DEFA1 DEFA3 DSC2 ELAPOR1 ENC1 EPHA1 ERC1 EXOC7 FMOD GCAT GGT1 GLIPR1 GLUD1 GNG7 HEATR1 HERC1 HLA-DRB1 HNRNPA0 ICAM4 IFI27 IFIT1 IL1RN IRF2 IRF9 ITPR3 JUND KIDINS220 KPNB1 KRIT1 LAPTM4B LY6E MCTP1 MRPS18B MTMR1 NCR1 NINJ1 NLRP3 OASL ORAI2 PDE3B PDGFA PDLIM4 PEX6 POLR2F POR PRF1 PSPH RPL28 RPP25 RPS21 RTCB RUNX1 SCAPER SERTAD3 SH3BP1 SP1 SP100 SRBD1 ST14 STAP1 TAF4 TENM3 TES TGIF1 TMEM165 TMPRSS6 TNFAIP2 TNFAIP3 TNFSF10 TRMT13 TST TUBB1 YWHAB

Column: 13073_2022_1025_MOESM3_ESM.xlsx-Table_S7-Unnamed_26
Caption: packages. Probes from each validation dataset were converted into Ensembl IDs using g:Profiler version e99_eg46_p14_f92918**3**  Additional file 3: Table S7. Gene List of Evaluated Signatures
Genes (102): AAGAB AKT2 ALAS2 AP1S2 BIRC5 BSDC1 C19orf84 CACNA1I CACNG6 CAVIN1 CCDC9B CD1E CD302 CD70 CDKN1A CETN2 CHRNA2 COX17 CPVL CWC15 CYP2J2 EEF1B2 FAM124B FBXW2 FLT4 FLVCR1 FXN GATD3 GNPDA1 GOLGA5 H1-0 H2BC17 H2BC7 H2BC9 HEATR5B HLA-B HORMAD1 HRK IFI27 IFI6 IL20RB IL34 KEAP1 KLHDC8B KNL1 LPCAT1 LRP3 LTA4H LUC7L3 MAFG MDGA1 MRAS MSC MYCL NID1 NKX3-1 NONO NRCAM NRG1 OTULINL PCGF3 PDE7B PDHB PHF24 PI3 PIF1 PM20D1 PMPCB PRPF38B PRRG4 PTGES3 PWP2 RAPGEFL1 RETN RHOB RIMBP3 RNASEH2B RPL36AL RPL6 RPS24 RUBCN SERPINB9 SIDT2 SLC9D1 SMG5 SMIM30 SNW1 TBC1D19 THBD TMA7 TMEM184B TNFSF12 TRAF6 TREML4 TRIB2 TROAP USF3 VAPB WDR55 ZFHX3 ZNF3 ZNF607

Column: 13073_2022_1025_MOESM3_ESM.xlsx-Table_S7-Unnamed_27
Caption: packages. Probes from each validation dataset were converted into Ensembl IDs using g:Profiler version e99_eg46_p14_f92918**3**  Additional file 3: Table S7. Gene List of Evaluated Signatures
Genes (386): AACS ACP2 ACSL1 ADM AKT3 AKTIP ALKBH1 ANAPC2 ANKZF1 ANXA2 ANXA2R ANXA3 APH1A APOBEC3A AQP9 ARF4 ARHGAP45 ARL8B ARMCX2 ATG3 ATMIN ATP6V1E1 ATP8B4 AZU1 BACE2 BAG4 BAMBI BANF1 BCAT1 BCL2A1 BCL2L11 BCL3 BCL6 BIRC5 BPI BRD8 BTBD7 BUB3 C1QC C3orf18 CACNA2D2 CAMP CAPN12 CASP7 CBFA2T2 CCL2 CCNQ CCNYL1 CCR7 CD180 CD248 CD27 CDHR3 CDK13 CDT1 CEACAM8 CENPN CEP131 CEP55 CEP68 CEP85L CES1 CHMP2B CHMP5 CHMP7 CHSY1 CIITA CLC CLDND2 CLIC1 CMPK2 CMTM5 CNOT6L COIL COQ10A CPEB2 CREG1 CRYGS CSNK2A2 CTSA CTSG CYB561A3 CYP2U1 CYTH1 DCUN1D4 DDB1 DDX19A DEDD DEFA4 DEPP1 DGKQ DLEC1 DNAJA1 DNASE1L3 DNTTIP1 DOK2 DOK3 DPH2 DPH3 EEF1D EFHC1 EIF1B EIF2B4 ELL2 EMC1 ENO3 EPHX2 EPRS1 ERCC3 ERCC6 ERP29 ETF1 EVI2B EXOC2 EXOC6 EXT2 EZH1 FAM20A FAM8A1 FASTKD4 FBLN5 FCRL2 FCRLA FOXM1 FURIN FUT4 FXR1 GADD45G GATD3 GCN1 GDE1 GIMAP1 GLA GLG1 GNA15 GNAQ GOLGA8B GPCPD1 GPER1 GRINA GRN GSTO1 GYG1 H1-0 H2AZ1 HDAC1 HDAC4 HJURP HLA-DPB1 HMMR HS2ST1 IDI1 IFI30 IFITM1 IFITM2 IFITM3 IGFBP2 IGIP IKBKB IKZF1 IKZF3 IL21R IL7R INTS10 INTS12 INTS3 ITGB7 KDM1A KIF15 KIF23 KIF2C KLHDC3 KLHL13 KLHL2 KLHL24 KLRB1 KLRD1 KLRG1 KRABD5 KRIT1 KRT73 LAMA5 LAPTM4A LARP1 LCN2 LGALS1 LOXL3 LRBA LTBP3 LUC7L LYRM7 MAF MAFB MAN2B1 MAP1LC3B MAP3K12 MAP3K4 MARCHF9 MC1R MCU METTL13 METTL3 METTL8 MFSD6 MICU1 MIER1 MKS1 MLEC MMD MMS19 MOSMO MS4A2 MYL12A NAPA NAPG NBAS NBPF3 NCOA3 NFATC2IP NFIL3 NIPA1 NIPAL3 NOPCHAP1 NPIPB15 NQO2 NUCB1 OARD1 OASL OBI1 OGFOD1 OLR1 ORC6 ORM1 ORM2 PABPC4 PALLD PAN2 PAOX PAQR4 PAQR8 PARP1 PDE3B PEF1 PEX11B PFKFB4 PICALM PIGN PIGP PIK3R1 PILRB PITPNC1 PIWIL4 PLIN3 PLK1 PLPP5 POMP PRC1 PREPL PRF1 PRKAB2 PRKD3 PRKDC PRMT2 PRPSAP1 PRSS23 PSKH1 PSMD1 PTPN4 PUF60 QKI RAB11FIP3 RAB40B RAB5C RABL2A RAD23B RALGDS RANGAP1 RAP2C RASA3 RASSF5 RBM15B RBM25 RCC1L RILPL2 SAR1B SAT1 SCAND1 SCO2 SDAD1 SDE2 SDF4 SDHB SEC24C SFI1 SH2B1 SHQ1 SIDT1 SIGLEC1 SIPA1 SIRPA SLC25A45 SLC39A11 SLC46A3 SLPI SMYD2 SOCS3 SOCS6 SPPL2A SPTLC1 SRGN SRP19 SRPK2 SRSF1 SSR2 ST3GAL1 STIM2 STK11IP SUB1 SUCNR1 SUPT16H SYAP1 TAF1 TBC1D14 TCEAL9 TDRKH TFCP2 TLN1 TLR1 TLR2 TMEM123 TMEM147 TMEM18 TMEM181 TMEM63A TP53I13 TPR TRAF3IP3 TRAF5 TRIB2 TRIM28 TRIP13 TRMU TRPS1 TSG101 TSHZ1 TUBD1 TULP3 TXN TYK2 UBALD2 UBE2L6 UPF3A USP11 USP21 USP31 USP53 UST VAMP3 VAMP5 VGLL4 VPS13A VRK2 VSTM1 WDR26 WDR6 YPEL1 YWHAE ZC3H12A ZCWPW1 ZFP3 ZHX2 ZMAT3 ZMYM6 ZMYND11 ZMYND19 ZNF280B ZNF30 ZNF335 ZNF398 ZNF404 ZNF410 ZNF419 ZNF436 ZNF548 ZNF623 ZNF823
